Paper: PMC4198919
Gene lists read by software from the paper's tables and supplementary files (Rummagene). Names were converted to human gene symbols, whatever the organism studied; row order is not kept.

Column: genes-05-00586-s001.xlsx-Table_S1-Table_S1_-_Dominant
Caption: and deletions result in EA2. Known autosomal dominant (AD) ataxia genes are reported in **Table S1**  Click here for additional data file
Genes (24): ATXN3, ITPR1, SPTBN2, PRKCG, FGF14, PDYN, NOP56, ATXN10, TWNK, ATXN7, ATXN1, ATN1, RNF170, CAMTA1, PPP2R2B, TBP, AFG3L2, SLC1A3, CACNB4, TGM6, TTBK2, KCNC3, CACNA1A, VAMP1

Column: genes-05-00586-s001.xlsx-Table_S1-Unnamed_4
Caption: and deletions result in EA2. Known autosomal dominant (AD) ataxia genes are reported in **Table S1**  Click here for additional data file
Genes (27): ATXN1, ITPR1, FGF14, SLC1A3, NOP56, SPTBN2, PPP2R2B, CAMTA1, VAMP1, TGM6, ATXN2, KCNC3, TBP, RNF170, AFG3L2, KCNA1, ATXN3, PDYN, ATXN7, DNMT1, CACNA1A, BEAN1, PRKCG, ATN1, ATXN10, TTBK2, KCND3

Column: genes-05-00586-s001.xlsx-Table_S2-Table_S2_-_Recessive
Caption: and deletions result in EA2. Known autosomal dominant (AD) ataxia genes are reported in **Table S1**  Click here for additional data file
Genes (22): CA8, COQ8A, KCNJ10, GRM1, ZNF592, VLDLR, SPTBN2, SACS, WWOX, AFG3L2, ANO10, TPP1, RPS4X, TWNK, WDR81, POLG, APTX, ATP8A2, SYNE1, SYT14, MTPAP, CANT1

Column: genes-05-00586-s001.xlsx-Table_S2-Unnamed_4
Caption: and deletions result in EA2. Known autosomal dominant (AD) ataxia genes are reported in **Table S1**  Click here for additional data file
Genes (34): ATM, SYNE1, PHYH, RNF216, APTX, VLDLR, KCNJ10, SACS, COQ8A, MTPAP, MRE11, AFG3L2, FXN, CA8, PIK3R5, ANO10, ATP8A2, POLG, TDP1, ZNF592, RUBCN, WDR81, SETX, GRID2, GRM1, SPTBN2, STUB1, WWOX, TTPA, UCHL1, ATCAY, MARS2, SYT14, TPP1
